Gene lists read by software from the paper's tables and supplementary files (Rummagene). Names were converted to human gene symbols, whatever the organism studied; row order is not kept.

Genes (9): EMD, GSN, LEMD2, LIMA1, LMNB1, LMNB2, MYO1B, MYO1C, NUMA1
Column: ppat.1004939.s001.docx-0-Cytoskeletal_Proteins
Caption: early in the reading frames of the UL2 and UL50 genes (Fig A in **S1 Text**)  Includes Supporting Materials and Methods, Supplemental Figures A-F, and Supplemental Tables A and B.(DOCX)  Click here for additional data file

Genes (42): CCNC, CPSF4, CPSF6, CPSF7, CSNK2B, FIP1L1, MED1, MED10, MED12, MED15, MED17, MED18, MED19, MED20, MED22, MED24, MED25, MED27, MED28, MED29, MED30, MED31, MED4, MED6, MED8, NUDT21, RUVBL2, TAF1, TAF10, TAF11, TAF12, TAF13, TAF2, TAF3, TAF4, TAF5, TAF6, TAF7, TAF8, TAF9, TAF9B, TBP
Column: ppat.1004939.s001.docx-1-

Paper: PMC4446364
